Paper: PMC5896562 (part 66 of 67)
Gene lists read by software from the paper's tables and supplementary files (Rummagene). Names were converted to human gene symbols, whatever the organism studied; row order is not kept.

Column: NIHMS882515-supplement-Supp_Table_4.xlsx-GSEA_Genesets_Analyzed-Unnamed_428
Caption: to annotate differentially enriched biological pathways (Fig. 2b, c, Extended Data Fig. 4, and **Supplementary Table 4a–f**)
Genes (46): ACVR1B, AMPD3, ANKRD11, ATP2A2, B3GNT5, BMI1, CAND1, CD33, CFL1, DDX19B, DRAM2, FASN, FDFT1, FZD5, GNE, HLA-DPA1, JADE1, KYAT3, LDB1, NAA30, NEDD4, NKTR, NR6A1, NSF, PDCD7, PDLIM7, POU2F1, PPP1R14B, PRIM1, PRMT9, PURB, PUSL1, RABEPK, RPP14, S100A10, SERPINF1, SETD1B, SUPT4H1, TARBP1, TET2, TUBB, UBE2C, VAX2, VCPIP1, WDR82, XPA

Column: NIHMS882515-supplement-Supp_Table_4.xlsx-GSEA_Genesets_Analyzed-Unnamed_429
Caption: to annotate differentially enriched biological pathways (Fig. 2b, c, Extended Data Fig. 4, and **Supplementary Table 4a–f**)
Genes (46): AKT2, ATP11B, ATXN1, CD55, CD81, CHRNB1, CKB, DHCR7, EPRS1, FGF11, FOS, GATB, H4C4, H4C9, HLTF, HPS4, HRAS, HUNK, INHA, ITPR1, KANK1, MCL1, MRPL24, MYBL1, NAB1, NCKAP1, NOP2, PDCD4, PDGFD, PEF1, PJA1, PYCARD, RAB9B, RAPGEF2, RTN4R, RUNX1, SETD7, SSRP1, ST3GAL2, TFE3, TMEM120A, TWF2, UCHL1, WRAP73, WWTR1, XPC

Column: NIHMS882515-supplement-Supp_Table_4.xlsx-GSEA_Genesets_Analyzed-Unnamed_430
Caption: to annotate differentially enriched biological pathways (Fig. 2b, c, Extended Data Fig. 4, and **Supplementary Table 4a–f**)
Genes (45): ANKRD46, ASH2L, ATP6V0D1, ATXN7L1, BPTF, CAPRIN1, CDC42BPB, CHEK2, CNTRL, CTSB, DAPK3, EIF6, ERAP2, ERCC3, GTF3A, INPP5B, ITGA7, JARID2, JMY, KANK2, LYSMD4, MEN1, MINPP1, MTRF1, NAA16, NRIP1, PARD3, PIGA, PRKD3, PTPRZ1, PUM3, RAB1A, RAB6A, RUNX2, SCOC, SERPINF1, SH3BGRL3, SHISA5, SMYD4, SSR4, TRADD, TRIL, TTF2, VLDLR, ZNF91

Column: NIHMS882515-supplement-Supp_Table_4.xlsx-GSEA_Genesets_Analyzed-Unnamed_431
Caption: to annotate differentially enriched biological pathways (Fig. 2b, c, Extended Data Fig. 4, and **Supplementary Table 4a–f**)
Genes (44): ACVR1B, BRSK1, CANX, CCDC97, CETN2, CIAPIN1, COX7A2L, CREBBP, CTNNBL1, CYB5R2, DCAF17, DTNA, ECT2, ENO1, FZD2, HMGN5, IRAK2, ITGB5, MFN2, MSH6, NBAS, NOL4L, NUCB2, PCGF6, PCNP, PEX11B, PPIG, RABIF, RAD1, RHEB, RNF10, RP2, SEC24B, SFRP2, SNX10, SRGN, STK25, STX3, TJP1, TNFRSF1A, WARS1, WDR17, ZEB2, ZNF148

Column: NIHMS882515-supplement-Supp_Table_4.xlsx-GSEA_Genesets_Analyzed-Unnamed_432
Caption: to annotate differentially enriched biological pathways (Fig. 2b, c, Extended Data Fig. 4, and **Supplementary Table 4a–f**)
Genes (44): AARS1, ARHGEF37, ATP5MG, ATP8B1, C1D, CBX6, CCDC88A, CSNK1A1, DDX10, DRG1, EIF4G2, ERBIN, ERCC2, FMO5, FN1, GNB4, GSN, HSPA4, MAP1B, MECP2, MEST, MOAP1, MTREX, NCKAP5, NDUFB8, NRIP1, NXT1, PDGFC, PRAME, PUM1, SCLY, SCRN3, SDHB, STAT1, STK3, SULT1A1, TBC1D2B, TET1, TMEM44, TPP1, TTLL1, WDR76, ZDHHC12, ZFYVE28

Column: NIHMS882515-supplement-Supp_Table_4.xlsx-GSEA_Genesets_Analyzed-Unnamed_433
Caption: to annotate differentially enriched biological pathways (Fig. 2b, c, Extended Data Fig. 4, and **Supplementary Table 4a–f**)
Genes (43): ADCY9, APMAP, BOK, BRI3BP, BTG2, CCN2, DGKB, DNAJC4, DPEP1, EHBP1, EPB41L4A, ERF, FDPS, GPX3, H1-0, IDH1, IFT27, ING2, MAP2K6, MAP3K3, MIGA1, MTFP1, MYH10, NCAPH, PARD6B, PCBP4, PIGZ, PNPLA2, POU4F1, PTPN2, RAF1, RBP1, RGP1, ROBO1, SYNE2, TCF19, TIMCC, TMEM26, TUFM, UBE2N, VAPA, ZNF106, ZRANB3

Column: NIHMS882515-supplement-Supp_Table_4.xlsx-GSEA_Genesets_Analyzed-Unnamed_434
Caption: to annotate differentially enriched biological pathways (Fig. 2b, c, Extended Data Fig. 4, and **Supplementary Table 4a–f**)
Genes (43): ACTB, ACVR2A, ANG, ARHGAP45, ATP13A2, ATP5PD, AUH, BPTF, C21orf91, CLCN2, COL6A2, DCPS, DSCC1, ECH1, EPS15, EVC, GIT2, H3C6, ID1, LAYN, LONP2, MAP3K2, MRTFB, NAA16, NFIX, NMT2, NUP85, NXT2, ODR4, PCOLCE2, PIGY, RNF4, RPS19BP1, SGCB, SIRT4, SLC38A5, STAT1, STIM1, THBS4, TMEM184B, TRIB2, UCP3, ZMYND8

Column: NIHMS882515-supplement-Supp_Table_4.xlsx-GSEA_Genesets_Analyzed-Unnamed_435
Caption: to annotate differentially enriched biological pathways (Fig. 2b, c, Extended Data Fig. 4, and **Supplementary Table 4a–f**)
Genes (41): ABCC1, ACVR2B, AHR, ATP6V0E1, BTG1, C1D, CCDC88C, CENPF, CENPM, CLIP1, CLK1, CPSF6, CREG1, CYTH2, DHRS11, ELP4, ENOSF1, FAM50A, GNAS, IMPDH1, KIRREL1, LSR, MCL1, MID1, MRPS28, MSH6, NHSL3, PCBP4, PCGF6, PI4K2B, ROPN1B, RPA4, SLC7A5, SMG6, SOS2, SQOR, TBL1X, TDG, TMEM25, TMEM45A, TOMM20

Column: NIHMS882515-supplement-Supp_Table_4.xlsx-GSEA_Genesets_Analyzed-Unnamed_436
Caption: to annotate differentially enriched biological pathways (Fig. 2b, c, Extended Data Fig. 4, and **Supplementary Table 4a–f**)
Genes (41): ABCC5, ANG, AP2A2, APPL1, ATP8B1, BPTF, CALM2, CETN3, CLIP4, EDA2R, EGR1, FCHSD2, FGFRL1, FKBP1A, GNG2, GSS, H1-0, HASPIN, HIPK3, HNRNPU, HS3ST3B1, KIFAP3, KRAS, LPCAT3, MAPK10, MEGF9, MLLT1, MT1E, OXCT1, PIGV, RALB, RASGRP1, RPA3, SMYD2, SUB1, TAF15, TGFB1I1, TMEM135, TRAF4, URB2, ZC3H6

Column: NIHMS882515-supplement-Supp_Table_4.xlsx-GSEA_Genesets_Analyzed-Unnamed_437
Caption: to annotate differentially enriched biological pathways (Fig. 2b, c, Extended Data Fig. 4, and **Supplementary Table 4a–f**)
Genes (40): ACVR1B, ACYP1, ASB7, BTG3, CDK10, CPEB3, EPN2, FAM20C, FRMD8, GAPDH, H4C2, HIKESHI, KHDRBS1, LRRC1, MAOA, MAP2, MPDZ, MRPL39, MRTFB, NDUFA9, NEDD4, ODR4, OPN3, ORMDL2, OSBPL1A, PCID2, PCYT1B, PLPP1, PNISR, PRKCA, PRKCI, PSMC3IP, RAB8A, RPA1, SAFB2, SIRT5, SMARCA5, STAU1, ZMIZ2, ZNF565

Column: NIHMS882515-supplement-Supp_Table_4.xlsx-GSEA_Genesets_Analyzed-Unnamed_438
Caption: to annotate differentially enriched biological pathways (Fig. 2b, c, Extended Data Fig. 4, and **Supplementary Table 4a–f**)
Genes (38): ALOX15, BLOC1S5, BTG1, CBX7, CBY1, CD99L2, CFL1, CHAC1, DDT, DLG3, ELP3, FA2H, HMGN5, HNRNPD, IRF2BP2, LENG1, MAEA, MTHFS, OCIAD2, OSR2, PHLPP2, PIGA, PIGU, PKD2, PLK1, POLR3A, RNASEH2A, RPA2, RPS6KA3, SIX1, SLC7A11, STAMBP, TMEM201, TNFRSF1A, TPP1, VIM, YBX3, YRDC

Column: NIHMS882515-supplement-Supp_Table_4.xlsx-GSEA_Genesets_Analyzed-Unnamed_439
Caption: to annotate differentially enriched biological pathways (Fig. 2b, c, Extended Data Fig. 4, and **Supplementary Table 4a–f**)
Genes (36): ADAM17, ANKRD9, ARHGEF18, ATF2, ATP6V1F, BAZ1B, BCHE, BIRC3, CDKN1C, CHD2, CLCN3, DDOST, EGR2, ELP2, GPS1, HAGH, MINK1, MLEC, NCBP3, NDUFB11, NME7, NPAS2, POLR3K, PRKCA, PSRC1, PTPN13, RAB21, RASGRP1, RFC3, SCIN, SIRT1, TLR2, TNIP1, TOP2B, TPPP, VCPIP1

Column: NIHMS882515-supplement-Supp_Table_4.xlsx-GSEA_Genesets_Analyzed-Unnamed_440
Caption: to annotate differentially enriched biological pathways (Fig. 2b, c, Extended Data Fig. 4, and **Supplementary Table 4a–f**)
Genes (37): ALDH5A1, ARFRP1, CCDC88A, CDC7, CIB2, CSPG4, CTNNA1, DNM1L, DYRK1A, EGR1, ERCC5, FAM120AOS, FAM120C, GALNT1, HIPK2, ID2, KHDRBS1, MDM2, NR6A1, PIGT, PLK3, PRDX3, PRKAR1A, RAP1GAP2, RBM34, RNF19A, SIRT2, SLC5A6, SLC7A8, SRSF11, TBC1D16, TCERG1, TCOF1, TOR2A, TSPO, U2SURP, UGGT1

Column: NIHMS882515-supplement-Supp_Table_4.xlsx-GSEA_Genesets_Analyzed-Unnamed_441
Caption: to annotate differentially enriched biological pathways (Fig. 2b, c, Extended Data Fig. 4, and **Supplementary Table 4a–f**)
Genes (36): AKR7A2, CEP57, DDIAS, DEAF1, EDA2R, ERCC6, FBLN7, GTPBP8, HSP90AA1, IFNGR2, ITPKB, LARP4B, LDB1, LGALS1, LRP2, MDM4, NOL3, NUCKS1, OPLAH, PDHB, PIGS, PLA2G12A, PLEKHA5, PRMT2IP, PSMG4, RDH11, RPS6KA5, SCIN, SLC49A4, SMPD1, SNRPD1, SP100, STARD10, TLR3, TNIP2, UBE2Z

Column: NIHMS882515-supplement-Supp_Table_4.xlsx-GSEA_Genesets_Analyzed-Unnamed_442
Caption: to annotate differentially enriched biological pathways (Fig. 2b, c, Extended Data Fig. 4, and **Supplementary Table 4a–f**)
Genes (36): ACBD3, ADAMTS18, ALAD, ARHGAP20, ATXN1, CBX6, CD63, CD81, CKAP5, CSNK1G2, CSPG5, CUX1, FAT1, HAND2, HTRA1, KRR1, LAPTM4A, LDB1, NRXN1, NUCB2, NUP62CL, PCLAF, PIGT, PIGY, PLXNC1, POLD3, PPA2, RGS19, SLC12A6, SLC25A3, TGFB3, TOX, TSC22D1, UBE2C, WDR54, ZNF217

Column: NIHMS882515-supplement-Supp_Table_4.xlsx-GSEA_Genesets_Analyzed-Unnamed_443
Caption: to annotate differentially enriched biological pathways (Fig. 2b, c, Extended Data Fig. 4, and **Supplementary Table 4a–f**)
Genes (35): AHCY, AP3S1, CDC6, COMMD7, CSRP1, CYP27B1, DBP, DHPS, DPH7, EFNA4, GJB2, GOT2, HASPIN, IFT25, INHA, NOL8, PHPT1, PITPNC1, POLR1C, PRKCE, RETREG1, RIN2, SAFB, SKP1, SLC46A3, SMOC2, SOX12, SP1, SRP14, TFDP1, THRAP3, TIMP3, TLR6, TRAF4, TRIM37

Column: NIHMS882515-supplement-Supp_Table_4.xlsx-GSEA_Genesets_Analyzed-Unnamed_444
Caption: to annotate differentially enriched biological pathways (Fig. 2b, c, Extended Data Fig. 4, and **Supplementary Table 4a–f**)
Genes (36): ACVR2A, ALDH3A2, CCNE2, CD83, DAPK3, ENC1, EPHB3, GLIS3, GRAMD1A, HNRNPA0, INHA, LEPROTL1, MGST3, MTPAP, NDUFS1, NRIP1, P2RX5, PARK7, PERP, PLSCR1, PNN, POU2F1, PPP1R15A, PSMB3, RPS25, SEC61A2, SERHL2, SERPINH1, SLC27A1, SP2, SPTBN1, TBCC, TMED10, TRAPPC2L, UBN1, ZNF878

Column: NIHMS882515-supplement-Supp_Table_4.xlsx-GSEA_Genesets_Analyzed-Unnamed_445
Caption: to annotate differentially enriched biological pathways (Fig. 2b, c, Extended Data Fig. 4, and **Supplementary Table 4a–f**)
Genes (36): ANKRD10, ATP6AP2, DDIT4, ECT2, EXTL3, FOXD3, GP5, GPS2, GSTP1, IFI27L1, LMNB1, LYPLAL1, MEAK7, MELK, MFN2, MRPL2, NDUFAB1, NDUFS1, NFAT5, NRIP1, PABPC3, PDIA4, POLR2G, PRKCD, PSMC6, RFC4, SMTN, SP3, STX1A, TMEM50B, TNFRSF25, TYMS, UBE2C, UBXN7, UQCRQ, WASF1

Column: NIHMS882515-supplement-Supp_Table_4.xlsx-GSEA_Genesets_Analyzed-Unnamed_446
Caption: to annotate differentially enriched biological pathways (Fig. 2b, c, Extended Data Fig. 4, and **Supplementary Table 4a–f**)
Genes (35): ACP2, BET1, BTG1, CDC7, EIF4G2, GLIS2, GOLPH3, HNRNPLL, HPRT1, HSP90AB1, IRF7, KMT2C, LARP4, NDUFS4, PAIP1, PIGO, PLA2G6, POU3F2, PRKCE, PSMC2, RDH10, RPL23, SAMM50, SLC4A3, SPAG16, TBC1D8B, THRAP3, TNFAIP3, TRAK1, TTYH1, TUSC3, UBE2N, WDR5, ZBTB14, ZHX3

Column: NIHMS882515-supplement-Supp_Table_4.xlsx-GSEA_Genesets_Analyzed-Unnamed_447
Caption: to annotate differentially enriched biological pathways (Fig. 2b, c, Extended Data Fig. 4, and **Supplementary Table 4a–f**)
Genes (35): ACVR2B, ATAD2, BPTF, CTBP2, DAPK3, DR1, EEPD1, FKBP5, GPR157, GSTP1, H2AZ1, HAS2, HCFC1, ING5, ITPKA, KBTBD11, KIF18B, LEPROT, MAPK8IP3, MRPS18C, NR4A3, PAG1, PLCG1, PLGRKT, PRKD1, PSMA4, RHOG, RO60, S100A13, SOCS5, TFAP2E, THBS2, TINF2, VASP, YLPM1

Column: NIHMS882515-supplement-Supp_Table_4.xlsx-GSEA_Genesets_Analyzed-Unnamed_448
Caption: to annotate differentially enriched biological pathways (Fig. 2b, c, Extended Data Fig. 4, and **Supplementary Table 4a–f**)
Genes (34): APEX1, ARPP19, BPTF, BTBD3, BTG2, CDC34, CDV3, DSCAM, ECT2, FAM13A, FNBP1L, GLIS3, HRAS, INTS12, ITM2C, MAP2K4, MAPK8IP1, NBEAL2, NETO2, NRN1, PEG10, PFDN4, PKD1, PPFIBP1, PPP2CA, PPP4R2, PTPRE, RAB11FIP3, RNF5, SERINC3, SP4, SPOCK1, TLE4, UBE2N

Column: NIHMS882515-supplement-Supp_Table_4.xlsx-GSEA_Genesets_Analyzed-Unnamed_449
Caption: to annotate differentially enriched biological pathways (Fig. 2b, c, Extended Data Fig. 4, and **Supplementary Table 4a–f**)
Genes (34): ADM, ARHGEF9, BTG1, BYSL, C6orf62, CLCN4, CTSB, DLD, DUSP3, ERCC4, FRK, GMPR, HTRA1, LOX, LRPPRC, MBOAT7, MPC2, MYO18A, NOP2, NPAS2, PCNA, PPP2CA, PRCP, SCUBE1, SNX2, SPIN4, SSBP1, STAM, THRAP3, THY1, TNFRSF1A, TYK2, UCK2, ZMIZ2

Column: NIHMS882515-supplement-Supp_Table_4.xlsx-GSEA_Genesets_Analyzed-Unnamed_450
Caption: to annotate differentially enriched biological pathways (Fig. 2b, c, Extended Data Fig. 4, and **Supplementary Table 4a–f**)
Genes (31): ARHGAP35, ASNSD1, CCND1, COA3, ERCC1, FECH, GLCCI1, HIPK3, HIVEP1, IDH2, IFT70A, ING1, ING4, MAGT1, MARCKS, MDM2, MECR, MED13L, NASP, NDEL1, NDUFB11, NPAS2, NRIP1, NUP43, RBM3, RPL28, SERPINE2, TRAT1, UTP11, VAX1, YY1

Column: NIHMS882515-supplement-Supp_Table_4.xlsx-GSEA_Genesets_Analyzed-Unnamed_451
Caption: to annotate differentially enriched biological pathways (Fig. 2b, c, Extended Data Fig. 4, and **Supplementary Table 4a–f**)
Genes (31): ADRM1, CAPN15, DNM1L, DTL, ENO1, EVPL, FPGT, GPN1, HAND2, HAT1, HDAC6, IRF2, KLC1, MDM4, NEDD9, NUDT14, PFDN5, PNRC1, POM121, PPP2R3A, PRKCZ, PTPRD, RRM1, SCIN, SLC8A3, TLK1, TNFRSF10B, TRIP4, UBE2N, UTP11, ZNF697

Column: NIHMS882515-supplement-Supp_Table_4.xlsx-GSEA_Genesets_Analyzed-Unnamed_452
Caption: to annotate differentially enriched biological pathways (Fig. 2b, c, Extended Data Fig. 4, and **Supplementary Table 4a–f**)
Genes (30): ACVR2A, BBOX1, CAPRIN1, CCT3, CENPU, CFL1, CNBP, CUL1, CUX1, DAP, DNAJC11, ERCC6, FGF2, FZD5, GLIS2, IFRD2, IRF4, LRP12, MFSD6, MYL6B, NAA30, PCDH9, PPP1R14C, PPP2R5D, PRNP, RAB6A, SBF1, YBX1, ZBTB7A, ZNF234

Column: NIHMS882515-supplement-Supp_Table_4.xlsx-GSEA_Genesets_Analyzed-Unnamed_453
Caption: to annotate differentially enriched biological pathways (Fig. 2b, c, Extended Data Fig. 4, and **Supplementary Table 4a–f**)
Genes (30): ACVR2B, ARHGAP27, BTG3, CD2AP, COMMD7, CRK, EED, EMP2, ERCC5, FGFR4, FUCA1, GGCT, HIPK3, LGALS3BP, MAP3K3, MAPK6, MRPS22, MSH6, NDUFV2, NOTCH2, OPLAH, PEX5, PI4K2A, PTN, RCBTB2, RGS10, RPL37A, SMURF2, TJP2, TUBB2A

Column: NIHMS882515-supplement-Supp_Table_4.xlsx-GSEA_Genesets_Analyzed-Unnamed_454
Caption: to annotate differentially enriched biological pathways (Fig. 2b, c, Extended Data Fig. 4, and **Supplementary Table 4a–f**)
Genes (27): BPTF, CD81, CKAP4, DBNDD1, GPAT4, GPM6B, H2AZ2, KPNA2, LPP, MAPK1IP1L, MDM2, NUSAP1, POLR1E, PPP1R7, PRMT3, PRMT5, PTS, PYCARD, RAD51AP1, SDCBP, SDHAF3, SH3GLB1, TRIM16, TRPM2, TXNIP, YIPF1, ZBTB20

Column: NIHMS882515-supplement-Supp_Table_4.xlsx-GSEA_Genesets_Analyzed-Unnamed_455
Caption: to annotate differentially enriched biological pathways (Fig. 2b, c, Extended Data Fig. 4, and **Supplementary Table 4a–f**)
Genes (26): ADK, BBX, BIRC5, BTG1, CMTR2, FRMD3, FUT9, GCAT, KDM5B, KPNA1, MDM2, MDM4, MSH3, MYB, NOP16, PIP5K1C, PLAC1, POU2F1, PPHLN1, PTN, PUM1, SLC38A3, SS18L2, TAX1BP3, WWC1, ZMAT3

Column: NIHMS882515-supplement-Supp_Table_4.xlsx-GSEA_Genesets_Analyzed-Unnamed_456
Caption: to annotate differentially enriched biological pathways (Fig. 2b, c, Extended Data Fig. 4, and **Supplementary Table 4a–f**)
Genes (26): ABCC5, ACYP1, ASAH1, CD9, CENPF, COMMD7, CTTNBP2NL, DDX56, DNAJA4, ERCC4, FLNA, GDE1, H2AC11, KAT2A, LRPAP1, MSH2, NINJ2, POU3F2, PRKD3, RNF4, SCMH1, SOX5, SUSD6, TIMP1, ZBTB14, ZMIZ2

Column: NIHMS882515-supplement-Supp_Table_4.xlsx-GSEA_Genesets_Analyzed-Unnamed_457
Caption: to annotate differentially enriched biological pathways (Fig. 2b, c, Extended Data Fig. 4, and **Supplementary Table 4a–f**)
Genes (26): ABHD18, ACER2, CDK13, CLASP2, CPSF1, CUX1, CYBRD1, FSD1, GSR, H3C1, HACD3, ING1, ING5, IRF9, LAPTM5, PEX13, PGRMC1, PLPP6, SMARCAD1, SMYD2, SPARC, TPPP, TRIP12, TTC33, ZER1, ZNF669

Column: NIHMS882515-supplement-Supp_Table_4.xlsx-GSEA_Genesets_Analyzed-Unnamed_458
Caption: to annotate differentially enriched biological pathways (Fig. 2b, c, Extended Data Fig. 4, and **Supplementary Table 4a–f**)
Genes (26): ATXN7L1, CBY1, CD81, CDK14, CENPO, CIRBP, ENOPH1, EOGT, ERCC1, ERCC3, FBXO41, HBS1L, ING4, KIF1C, LAMA4, MPG, MRPS22, MSRB1, NDE1, PCSK6, PPP1R15A, SLC30A5, SUPT3H, TOPORS, TRIM7, TTC39B

Column: NIHMS882515-supplement-Supp_Table_4.xlsx-GSEA_Genesets_Analyzed-Unnamed_459
Caption: to annotate differentially enriched biological pathways (Fig. 2b, c, Extended Data Fig. 4, and **Supplementary Table 4a–f**)
Genes (25): ASF1B, ATP2A2, ATP6AP1, BIRC2, DLG1, ENO1, ERCC2, H4C2, ING4, MFF, NUBP1, PDRG1, PRKCZ, RACGAP1, SCARB2, SCIN, SERHL2, SGTA, SLC5A6, SON, TM9SF4, TMEM53, TNPO1, TOGARAM1, ZBTB14

Column: NIHMS882515-supplement-Supp_Table_4.xlsx-GSEA_Genesets_Analyzed-Unnamed_460
Caption: to annotate differentially enriched biological pathways (Fig. 2b, c, Extended Data Fig. 4, and **Supplementary Table 4a–f**)
Genes (24): APC, AXIN1, C6orf62, COPS2, CUL4A, DUSP6, FRK, GLIS3, GMFB, GPATCH8, GSTP1, HIPK2, IKZF4, LYRM4, MMP2, MVD, PNPT1, POLA1, RWDD3, SP1, STAMBP, THRAP3, TMEM65, VDAC2

Column: NIHMS882515-supplement-Supp_Table_4.xlsx-GSEA_Genesets_Analyzed-Unnamed_461
Caption: to annotate differentially enriched biological pathways (Fig. 2b, c, Extended Data Fig. 4, and **Supplementary Table 4a–f**)
Genes (23): ARPP19, BCL7C, DHPS, EDA2R, HEY1, ING2, ING5, KPNA3, LY6E, MAP1S, MYBBP1A, OTUB2, PARD6A, PCLAF, PIK3R2, PPP4R2, PRKAR1A, PSMB4, RERE, TMEM150A, TMOD2, TNC, WDR48

Column: NIHMS882515-supplement-Supp_Table_4.xlsx-GSEA_Genesets_Analyzed-Unnamed_462
Caption: to annotate differentially enriched biological pathways (Fig. 2b, c, Extended Data Fig. 4, and **Supplementary Table 4a–f**)
Genes (22): ARHGAP35, BZW1, C9orf40, GLIS2, GLIS3, GSPT1, HMOX1, HNRNPH2, HSF1, ING4, ISOC2, PARD6B, PRKDC, RPS19BP1, RRP12, SAP30BP, SHOC2, SIRT4, SLC22A23, SS18, TANGO2, TINF2

Column: NIHMS882515-supplement-Supp_Table_4.xlsx-GSEA_Genesets_Analyzed-Unnamed_463
Caption: to annotate differentially enriched biological pathways (Fig. 2b, c, Extended Data Fig. 4, and **Supplementary Table 4a–f**)
Genes (22): CENPF, CRTAP, FRK, GADD45A, GBF1, GJA1, GRB10, HAT1, HCFC1, MARVELD1, MTHFD1, NFIC, OAT, PCBP4, PROCR, PSMG4, RYK, SLC46A3, SOCS7, STX4, TLK2, TNFRSF25

Column: NIHMS882515-supplement-Supp_Table_4.xlsx-GSEA_Genesets_Analyzed-Unnamed_464
Caption: to annotate differentially enriched biological pathways (Fig. 2b, c, Extended Data Fig. 4, and **Supplementary Table 4a–f**)
Genes (22): CASP10, CSRP2, DCXR, DNAJA2, EVL, FHL2, GFER, GLIS2, HCFC2, IDH1, IDH3G, IFT27, IMPACT, MPHOSPH9, NFIB, OAS1, PRKCZ, PSMB9, SANBR, SIRT5, SS18, UBE3C

Column: NIHMS882515-supplement-Supp_Table_4.xlsx-GSEA_Genesets_Analyzed-Unnamed_465
Caption: to annotate differentially enriched biological pathways (Fig. 2b, c, Extended Data Fig. 4, and **Supplementary Table 4a–f**)
Genes (20): ANXA6, CBY1, GABARAPL1, GET3, GLIS3, GTSE1, HCFC1, HERPUD1, HYAL2, OPCML, PHIP, PRKACB, RAB3GAP1, RAD51, SMCO4, SP1, TCF7L2, TIPIN, TRIB2, ZCCHC7

Column: NIHMS882515-supplement-Supp_Table_4.xlsx-GSEA_Genesets_Analyzed-Unnamed_466
Caption: to annotate differentially enriched biological pathways (Fig. 2b, c, Extended Data Fig. 4, and **Supplementary Table 4a–f**)
Genes (19): ARPP19, COMMD8, COX7C, CSNK1A1, GLIS2, GLRX2, HMGB2, HPS1, ITGB5, KCNE4, KIAA0232, PRKD3, PTGES3, RALA, SCFD1, SIRT1, THRAP3, TNFRSF1A, ZBTB8A

Column: NIHMS882515-supplement-Supp_Table_4.xlsx-GSEA_Genesets_Analyzed-Unnamed_467
Caption: to annotate differentially enriched biological pathways (Fig. 2b, c, Extended Data Fig. 4, and **Supplementary Table 4a–f**)
Genes (19): ATE1, ATXN10, ATXN7, CCNL1, CHEK2, DIP2A, ERCC5, EXOC4, FIG4, GET3, LGR5, NPAS2, PPP1R13B, RHOBTB2, SCML1, SIRT2, TNFRSF1A, TRIB1, UBA2

Column: NIHMS882515-supplement-Supp_Table_4.xlsx-GSEA_Genesets_Analyzed-Unnamed_468
Caption: to annotate differentially enriched biological pathways (Fig. 2b, c, Extended Data Fig. 4, and **Supplementary Table 4a–f**)
Genes (19): ATXN1, CARNMT1, EIF2B5, ERCC6, ERCC8, IRF4, KCNQ5, KIF22, LAMTOR1, MRPS18B, MSRA, PRPSAP1, SH3GLB1, TMEFF2, TP53INP1, TRMT112, UTP11, ZRSR2, ZSCAN18

Column: NIHMS882515-supplement-Supp_Table_4.xlsx-GSEA_Genesets_Analyzed-Unnamed_469
Caption: to annotate differentially enriched biological pathways (Fig. 2b, c, Extended Data Fig. 4, and **Supplementary Table 4a–f**)
Genes (19): ACTG1, ACVR1B, BMPR1B, CDK11A, CENPL, COA1, CS, DUSP3, FNDC3A, MAP3K3, NAA38, NFE2L1, NPAS2, PITPNM2, POU2F1, SLC25A4, SLC35A2, SON, TMEM147

Column: NIHMS882515-supplement-Supp_Table_4.xlsx-GSEA_Genesets_Analyzed-Unnamed_470
Caption: to annotate differentially enriched biological pathways (Fig. 2b, c, Extended Data Fig. 4, and **Supplementary Table 4a–f**)
Genes (18): ACKR3, ATF1, C1orf216, CCN1, CCT5, CDK11B, DR1, ERCC6, ING1, MAP3K2, MORC3, NECAP2, NSD2, PITPNM1, RNF123, TRPC1, TYR, USO1

Column: NIHMS882515-supplement-Supp_Table_4.xlsx-GSEA_Genesets_Analyzed-Unnamed_471
Caption: to annotate differentially enriched biological pathways (Fig. 2b, c, Extended Data Fig. 4, and **Supplementary Table 4a–f**)
Genes (17): ATG12, ATP8B1, CDK11A, CTNND1, ECI2, ERCC4, HMGA1, IFITM2, IRF7, MAP3K3, MSANTD4, PGD, POP7, POU2F1, SLC12A7, TDP2, VAMP8

Column: NIHMS882515-supplement-Supp_Table_4.xlsx-GSEA_Genesets_Analyzed-Unnamed_472
Caption: to annotate differentially enriched biological pathways (Fig. 2b, c, Extended Data Fig. 4, and **Supplementary Table 4a–f**)
Genes (15): ALAS1, ALG8, BABAM2, CDK11B, CENPE, CNTNAP1, ERCC1, ETHE1, FASTKD2, FTSJ1, HIBADH, HK2, NCKIPSD, NLK, PYCARD

Column: NIHMS882515-supplement-Supp_Table_4.xlsx-GSEA_Genesets_Analyzed-Unnamed_473
Caption: to annotate differentially enriched biological pathways (Fig. 2b, c, Extended Data Fig. 4, and **Supplementary Table 4a–f**)
Genes (17): AFG3L2, ARHGAP35, ARLN, EHF, ERCC3, FBXL20, MAP2K6, MBTPS1, NMNAT3, PIK3R2, PTN, RAMP1, RCC1, SCG5, TBL1X, TENT2, TMEM165

Column: NIHMS882515-supplement-Supp_Table_4.xlsx-GSEA_Genesets_Analyzed-Unnamed_474
Caption: to annotate differentially enriched biological pathways (Fig. 2b, c, Extended Data Fig. 4, and **Supplementary Table 4a–f**)
Genes (17): AP3M1, APC, BNIP1, CDK13, CIRBP, EIF5, ERCC4, FEN1, IFNGR2, IRF2, NOG, NSD1, P2RX5, PAFAH1B1, RBBP6, XPC, YES1

Column: NIHMS882515-supplement-Supp_Table_4.xlsx-GSEA_Genesets_Analyzed-Unnamed_475
Caption: to annotate differentially enriched biological pathways (Fig. 2b, c, Extended Data Fig. 4, and **Supplementary Table 4a–f**)
Genes (17): COQ3, DLC1, DTNBP1, ENO1, ERCC1, IFNGR1, IFRD1, NOL12, POU3F2, PPP1R13B, PTPRD, RPL31, SNRPD1, SPON2, TNRC6B, TOMM34, WEE1

Column: NIHMS882515-supplement-Supp_Table_4.xlsx-GSEA_Genesets_Analyzed-Unnamed_476
Caption: to annotate differentially enriched biological pathways (Fig. 2b, c, Extended Data Fig. 4, and **Supplementary Table 4a–f**)
Genes (16): ATP5PO, BCAR1, CHMP2B, CSE1L, ERC1, ERCC2, ERCC3, KAT2B, LIPA, PIAS2, PPP3CA, SIGMAR1, SIRT4, SLC37A4, SP1, UBXN4

Column: NIHMS882515-supplement-Supp_Table_4.xlsx-GSEA_Genesets_Analyzed-Unnamed_477
Caption: to annotate differentially enriched biological pathways (Fig. 2b, c, Extended Data Fig. 4, and **Supplementary Table 4a–f**)
Genes (17): BCOR, ENO1, ERCC2, FAM110A, GLG1, IDE, IDS, MT1E, MYO18A, PPIG, PTPRE, RAMP2, SIRT5, SLC31A1, SPIN1, STRN, USP33

Column: NIHMS882515-supplement-Supp_Table_4.xlsx-GSEA_Genesets_Analyzed-Unnamed_478
Caption: to annotate differentially enriched biological pathways (Fig. 2b, c, Extended Data Fig. 4, and **Supplementary Table 4a–f**)
Genes (16): CENPF, CMTR1, CNN3, ERF, ERGIC3, HADHA, KDM1B, LTK, NDUFS4, PGK1, RND2, SAMTOR, STAMBP, TIMM8B, TM9SF2, TSPAN8

Column: NIHMS882515-supplement-Supp_Table_4.xlsx-GSEA_Genesets_Analyzed-Unnamed_479
Caption: to annotate differentially enriched biological pathways (Fig. 2b, c, Extended Data Fig. 4, and **Supplementary Table 4a–f**)
Genes (15): B3GALT2, CBY1, CCDC34, EDA2R, FZD1, LETMD1, MATCAP2, MPP1, PON2, RNF103, SIRT4, STRA6, TDRD3, UCK1, VPS13A

Column: NIHMS882515-supplement-Supp_Table_4.xlsx-GSEA_Genesets_Analyzed-Unnamed_480
Caption: to annotate differentially enriched biological pathways (Fig. 2b, c, Extended Data Fig. 4, and **Supplementary Table 4a–f**)
Genes (15): ALDH2, BUB1, CENPF, HLA-DPA1, METAP1D, MPP2, MRPL40, PHIP, RNF138, RPN2, RRAGD, SAP30BP, SIRT1, TRADD, WDR12

Column: NIHMS882515-supplement-Supp_Table_4.xlsx-GSEA_Genesets_Analyzed-Unnamed_481
Caption: to annotate differentially enriched biological pathways (Fig. 2b, c, Extended Data Fig. 4, and **Supplementary Table 4a–f**)
Genes (14): ACADSB, ART3, DNAJC9, EDA2R, MPP3, MYB, PAFAH2, PSMG4, SH3GLB1, SIRT2, SUZ12, TRA2A, UBE4B, UQCR10

Column: NIHMS882515-supplement-Supp_Table_4.xlsx-GSEA_Genesets_Analyzed-Unnamed_482
Caption: to annotate differentially enriched biological pathways (Fig. 2b, c, Extended Data Fig. 4, and **Supplementary Table 4a–f**)
Genes (14): ACOX3, ATXN1, CARHSP1, CASP10, CHCHD3, MSH3, NIPA1, NRXN1, PFN2, PLK1, SIRT4, SIRT5, SLBP, TMEM107

Column: NIHMS882515-supplement-Supp_Table_4.xlsx-GSEA_Genesets_Analyzed-Unnamed_483
Caption: to annotate differentially enriched biological pathways (Fig. 2b, c, Extended Data Fig. 4, and **Supplementary Table 4a–f**)
Genes (13): ATG3, BRD8, CBY1, DCTPP1, IFNAR1, MSI2, NDUFA9, NDUFS4, SF3A2, SIRT5, SON, SP1, USP47

Column: NIHMS882515-supplement-Supp_Table_4.xlsx-GSEA_Genesets_Analyzed-Unnamed_484
Caption: to annotate differentially enriched biological pathways (Fig. 2b, c, Extended Data Fig. 4, and **Supplementary Table 4a–f**)
Genes (14): ACSM3, C1QTNF1, CKS1B, DHX57, GSKIP, HMOX2, IRF7, MGA, RSRC2, SIRT1, SIRT6, STOM, THRAP3, YAF2

Column: NIHMS882515-supplement-Supp_Table_4.xlsx-GSEA_Genesets_Analyzed-Unnamed_485
Caption: to annotate differentially enriched biological pathways (Fig. 2b, c, Extended Data Fig. 4, and **Supplementary Table 4a–f**)
Genes (13): ACVR2A, AK4, CDC25C, CDKN1A, DR1, HNRNPK, NDUFA10, NONO, PKDCC, PPP1R13B, PSME4, SIRT1, SIRT2

Column: NIHMS882515-supplement-Supp_Table_4.xlsx-GSEA_Genesets_Analyzed-Unnamed_486
Caption: to annotate differentially enriched biological pathways (Fig. 2b, c, Extended Data Fig. 4, and **Supplementary Table 4a–f**)
Genes (12): ARHGAP35, CENPA, CKMT2, HASPIN, IFNAR2, IGFBP4, IRF4, JUNB, LGALSL, LHX2, PPP1CB, PSMG4

Column: NIHMS882515-supplement-Supp_Table_4.xlsx-GSEA_Genesets_Analyzed-Unnamed_487
Caption: to annotate differentially enriched biological pathways (Fig. 2b, c, Extended Data Fig. 4, and **Supplementary Table 4a–f**)
Genes (11): ACVR2B, ARPC5, ATXN1, BABAM2, BMPR1B, FEN1, IP6K1, LSM2, MATR3, SIRT2, ULK1

Column: NIHMS882515-supplement-Supp_Table_4.xlsx-GSEA_Genesets_Analyzed-Unnamed_488
Caption: to annotate differentially enriched biological pathways (Fig. 2b, c, Extended Data Fig. 4, and **Supplementary Table 4a–f**)
Genes (9): EXO1, IRF2, KIAA1143, PDPK1, RGS5, SIRT3, SP1, TNFRSF25, ZNF503

Column: NIHMS882515-supplement-Supp_Table_4.xlsx-GSEA_Genesets_Analyzed-Unnamed_489
Caption: to annotate differentially enriched biological pathways (Fig. 2b, c, Extended Data Fig. 4, and **Supplementary Table 4a–f**)
Genes (9): GMFB, KAT2B, NPC2, RNF14, RPS6KA3, SERPINE2, SP2, TCF12, TNFRSF1A

Column: NIHMS882515-supplement-Supp_Table_4.xlsx-GSEA_Genesets_Analyzed-Unnamed_490
Caption: to annotate differentially enriched biological pathways (Fig. 2b, c, Extended Data Fig. 4, and **Supplementary Table 4a–f**)
Genes (9): CNN2, DR1, EFNA1, ETF1, GMFG, MED6, PA2G4, PPP1R13B, PRMT6

Column: NIHMS882515-supplement-Supp_Table_4.xlsx-GSEA_Genesets_Analyzed-Unnamed_491
Caption: to annotate differentially enriched biological pathways (Fig. 2b, c, Extended Data Fig. 4, and **Supplementary Table 4a–f**)
Genes (9): CCND1, CREB3L2, ENC1, GSS, IRF7, KAT2B, MYO18A, PTPRD, RTRAF

Column: NIHMS882515-supplement-Supp_Table_4.xlsx-GSEA_Genesets_Analyzed-Unnamed_492
Caption: to annotate differentially enriched biological pathways (Fig. 2b, c, Extended Data Fig. 4, and **Supplementary Table 4a–f**)
Genes (7): ACOT13, BMPR1B, CAT, IKBIP, LTK, PSMC3IP, SP3

Column: NIHMS882515-supplement-Supp_Table_4.xlsx-GSEA_Genesets_Analyzed-Unnamed_493
Caption: to annotate differentially enriched biological pathways (Fig. 2b, c, Extended Data Fig. 4, and **Supplementary Table 4a–f**)
Genes (7): COL3A1, DNMT1, KIF11, NAT9, POFUT1, PTPRA, THRAP3

Column: NIHMS882515-supplement-Supp_Table_4.xlsx-GSEA_Genesets_Analyzed-Unnamed_494
Caption: to annotate differentially enriched biological pathways (Fig. 2b, c, Extended Data Fig. 4, and **Supplementary Table 4a–f**)
Genes (6): ABCB10, BMPR1A, HACD3, PTP4A2, RGS19, SP4

Column: NIHMS882515-supplement-Supp_Table_4.xlsx-GSEA_Genesets_Analyzed-Unnamed_495
Caption: to annotate differentially enriched biological pathways (Fig. 2b, c, Extended Data Fig. 4, and **Supplementary Table 4a–f**)
Genes (5): AHR, ARHGAP35, FAABTP, KCNN4, RCC2

Column: NIHMS882515-supplement-Supp_Table_4.xlsx-GSEA_Genesets_Analyzed-Unnamed_496
Caption: to annotate differentially enriched biological pathways (Fig. 2b, c, Extended Data Fig. 4, and **Supplementary Table 4a–f**)
Genes (5): ABAT, APLP2, IRF2, SLC17A5, SPA17

Column: NIHMS882515-supplement-Supp_Table_4.xlsx-GSEA_Genesets_Analyzed-Unnamed_497
Caption: to annotate differentially enriched biological pathways (Fig. 2b, c, Extended Data Fig. 4, and **Supplementary Table 4a–f**)
Genes (5): IRF4, PPM1M, PSMG1, SELENBP1, TUBGCP2
